Paper: PMC10291985
Source: Rummagene, which extracts columns of genes from supplementary tables. Genes are given as human symbols even where the study used another organism, and not in the table's order.

Column: cbm-20-401.pdf-4-Stemness
Genes (7): EZH2 PROM1 ALCAM CD44 ABCG2 ALDH1A1 CXCR4
